Paper: PMC7837046 (part 2 of 6)
Source: Rummagene, which extracts columns of genes from supplementary tables. Genes are given as human symbols even where the study used another organism, and not in the table's order.

Column: mmc4.xlsx-xCell_signatures_txt-Unnamed_14
Caption: Multimedia component 4
Genes (293): ADAM18, ADAMTS12, ADIPOQ, AIMP2, ANKRD1, ANKRD55, ANPEP, AOX1, AP1M2, AP2M1, APCS, APOA1, APOA2, ARHGAP15, ARHGEF15, ARL6IP4, ASH2L, BAG3, BEST1, BMS1, BRD2, C19orf53, C8A, CACNB2, CALB1, CAPN2, CASP5, CASQ1, CAST, CAV1, CCDC81, CCDC88A, CCL17, CCL23, CCR3, CCR6, CCR9, CD160, CD164, CD22, CD28, CD3G, CD63, CD79B, CD81, CD8A, CD9, CDC14A, CDC20, CDH15, CDSN, CELSR3, CETN2, CETP, CHMP7, CILP, CLEC1A, CLEC1B, CLEC5A, CLIC1, CLTC, CMA1, CNKSR1, CNR1, COL1A1, COL3A1, COL5A2, COL5A3, COPA, COPB1, CPA2, CPAP, CTLA4, CTNNA3, CTSG, CXCL13, CYBB, CYP19A1, DAB1, DAB2, DAD1, DAZL, DBI, DCN, DEPDC5, DGKB, DIAPH1, DIO2, DLEC1, DLG4, DNAJB1, DNAJB14, DPEP2, DPT, DUT, E4F1, ECHS1, EGR4, EIF4E, ELN, EPHA3, ERG, ERN1, EXOC1, F3, FCER1G, FCER2, FCN1, FDX1, FIBP, FLRT3, FNDC3A, GAST, GATA1, GGA2, GIPR, GJA4, GJB5, GK2, GNG3, GNLY, GOLGA4, GP1BA, GPR137, GPR15, GPR171, GPR3, GPR52, GYPA, GZMB, GZMK, H2AZ1, HARS1, HBB, HCRTR2, HES2, HEXA, HIF1A, HK3, HOXB3, HPD, HPGDS, HRH4, HSPB6, ICOS, IGBP1, IL1A, INSL3, IPO5, ISLR, ITGA2B, ITGA8, KANK3, KCNJ1, KCNJ13, KCNJ14, KCNK13, KDR, KIF22, KIF26B, KRT1, KRT19, KRT5, LAD1, LAG3, LAIR2, LAMA3, LAPTM4A, LAPTM4B, LPAR4, LRP4, LTF, LY6H, LYST, MAK, MAN2C1, MAPK14, MBD4, MCM3, MEP1B, MIF, MLH3, MMP25, MMRN1, MMRN2, MRPL28, MS4A6A, MSH3, MSR1, MTRF1, MYH2, NDUFA8, NDUFB7, NDUFS2, NDUFS5, NFE2L2, NKG7, NOP53, NOTCH4, NPAT, OMD, P2RY14, PAX2, PGM1, PI3, PIR, PLCG1, PLCL1, PNOC, PNPLA2, POLR1G, POLR2A, POP5, PREB, PRF1, PRG2, PRKCB, PRTN3, PSMD10, PTCRA, PTGDR, PTGIR, PURA, QPCT, QRSL1, RABGEF1, RALA, RAPGEF1, RARA, RASA2, RBL2, RFC4, RHD, RHOF, RNASE3, RUNX1, RUVBL1, SARDH, SCAMP3, SCRG1, SERPINB5, SFN, SGCA, SGCD, SH2D1A, SH3BP1, SIGLEC9, SLC19A1, SLC1A2, SLC1A7, SLC25A32, SLC31A1, SNED1, SNX2, SORCS3, SOX15, SPTAN1, SSR4, ST14, TBX4, TCF21, TCL1A, TKTL1, TLX2, TPM3, TPP1, TPR, TRADD, TRAF1, TRAT1, TREM1, TREM2, TRIM3, TRMT112, TRPM6, TSHR, TTN, TULP4, UBAP2, UBE2I, USP6, VPREB3, VPS54, VWF, WASHC3, WNT16, XCL1, ZBTB32, ZFTA, ZNF16, ZNF197, ZNF264, ZNF471

Column: mmc4.xlsx-xCell_signatures_txt-Unnamed_15
Caption: Multimedia component 4
Genes (294): ABCB1, ABI1, ADAMDEC1, ADAMTS12, AFF2, AHSP, ALDH1A2, AOX1, APCS, APOA1, APOA2, APOB, ARL8B, BAHCC1, BTNL8, C9, CACNB4, CAMK2B, CBLC, CCL1, CCL22, CCL23, CCNC, CCNG1, CCR3, CCR5, CD160, CD4, CD80, CD8A, CD8B, CD96, CDC27, CDH15, CDK7, CDK9, CDKN3, CEPT1, CGRRF1, CHAF1B, CHD1L, CHIT1, CHRM2, CHRND, CLC, CLCN1, CLCN5, CLCN7, CLEC1A, CLTA, CLTC, CNKSR1, CNR2, COG2, COL10A1, COL19A1, COL1A2, COL5A1, COL5A3, COL6A1, COPA, COPB1, COPS8, CORO7, COX4I1, COX5B, COX6A2, CPA3, CPB1, CRTAM, CSF1, CSF2RB, CSF3R, CTSW, CUBN, CUX2, CXCL13, DBI, DCT, DDX3X, DEFB1, DEPDC5, DIAPH1, DLEC1, DNASE2B, DPEP2, DPT, DPYSL3, DSP, DUT, DVL1, ECHS1, ECT2, EIF2S2, ELANE, ELAVL3, ELL, EMD, ENO1, EPX, ERLIN1, F13A1, FAM124B, FANCA, FAT2, FBXL5, FCAR, FCER1G, FCRL2, FDPS, FGR, FKBP15, FLT1, FOLR2, FOXG1, GCM1, GDF5, GIPR, GMFB, GNG3, GOLGA3, GOLGA4, GOSR2, GP1BA, GP5, GPN3, GPR183, GPR52, GRM6, GTF2H5, GYPB, GZMK, H2AZ1, H3-3B, HBB, HBD, HCK, HDC, HEXB, HIC1, HLA-DQA1, HMOX2, HOXC10, HS3ST3B1, HSP90B1, HSPB7, HTR2B, HTRA2, HYAL2, IARS1, IGLL1, IKZF4, IL12B, IL1A, IL1B, IL2RB, ISLR, ITK, KANK3, KCNJ1, KIAA1614, KIF22, KIF3B, KIRREL1, KLF1, KLF15, KLHL9, KNG1, KRT6B, LAG3, LAIR1, LAMB3, LAMP1, LAPTM4B, LAX1, LECT2, LGALS1, LIMD2, LPO, LTBR, MAP3K9, MAPK12, MBD4, MED7, MGAT2, MKI67, MMP17, MMP3, MMP8, MNT, MORF4L2, MPZL2, MS4A2, MS4A6A, MSL3, MYH7, MYL4, MYL6, MYO16, NAP1L4, NCR1, NDUFB4, NDUFS5, NFKB1, NFYA, NKRF, NKTR, NNAT, NOVA2, NR2C1, PCDHGA11, PDCD1, PHF20, PIWIL2, PKP1, PLCL1, PNMA8A, PNPLA2, POLE, POU3F3, POU6F1, PPP2CA, PREB, PRELP, PRKAG1, PRKG2, PRL, PRTN3, PRX, PSMD2, PSMG1, PTGDR, PTPN4, QRSL1, RALA, RAPGEF6, RBL2, RGS13, RING1, RNASE2, ROBO4, RPA3, RPL8, S100A12, SARDH, SEC24A, SFN, SGCD, SGCG, SIGLEC6, SIRPG, SLAMF8, SLC19A1, SLC45A2, SLC4A1, SNUPN, SNX2, SOX15, SP140, STAP1, STUB1, SULT2B1, SUPV3L1, TACSTD2, TGFA, THADA, TMED1, TMEM40, TNFRSF13B, TNFRSF14, TNFRSF4, TNFSF11, TNNI1, TNXB, TP53AIP1, TRAT1, TREM1, TRIM48, TRMT61A, TRPM1, UBASH3A, UBE2B, UBE2N, UTP20, VWF, XCL1, XPNPEP3, ZAP70, ZBTB22, ZBTB32, ZKSCAN3, ZNF629, ZNF710, ZNHIT3

Column: mmc4.xlsx-xCell_signatures_txt-Unnamed_16
Caption: Multimedia component 4
Genes (275): AAK1, ACTR1A, ADAMTS12, AHSP, AP2S1, AP3B1, APCS, APOA1, APOA2, APOBEC3C, APOC3, ARHGAP15, ARHGAP33, ASAP3, B3GNT3, BANP, BEST1, CALB1, CCDC81, CCL24, CCL25, CCL7, CCL8, CCR1, CCR2, CCR5, CCR6, CD19, CD33, CD37, CD86, CD8B, CDH18, CDH19, CDK4, CENPE, CETN3, CETP, CGRRF1, CHMP7, CHRND, CHRNG, CLCN7, CLEC10A, CLEC5A, CLIC1, CLSTN2, CMKLR1, CNKSR1, CNTFR, COL3A1, COL6A1, COL6A2, COMP, COPA, COPB1, COPZ1, COX7B, COX8A, CPA1, CR1, CRTAM, CRYBB1, CSF1R, CSN1S1, CSNK2A2, CTBP2, CTNNA1, CTSG, CUEDC2, CX3CR1, DAXX, DCTN6, DIPK2B, DLG2, DLK2, DNAJB1, DR1, DVL1, ECHDC1, ECHS1, EDA2R, EDNRB, EIF4E2, EIF6, ELF3, ELN, EMCN, EPHA3, ERF, ERN1, ETF1, EWSR1, EXD2, FARP2, FBLN2, FBXO7, FCER2, FCN1, FCRL2, FDX1, FGF7, FGFR3, FLT4, FPR3, FXYD7, G0S2, GAD2, GATA1, GDI2, GNAS, GOLGB1, GOT2, GPD1, GPR15, GPR18, GPR3, GRB7, GYPE, GZMM, H4C6, HAMP, HBD, HDC, HINT1, HK3, HMGB2, HMGN4, HMOX2, HNRNPA1, HNRNPU, HOXD1, HPGDS, HS3ST2, HSPA4, HYAL2, ICOS, IFNAR1, IFT38, IL18RAP, IL1B, IL2RA, IL5RA, IMPDH2, INHBC, INPP4A, IPO5, IRF4, ITGB4, ITIH3, JAK3, KIF3B, KLF1, KLRG1, KRT14, KRT75, KRTAP1-1, KSR1, LDB1, LEP, LILRB4, LLGL2, LSM1, LSM2, M6PR, MACROH2A1, MAP2K5, MAP3K7, MAPK12, MASP1, MCF2L2, MDC1, MEN1, MLH1, MLLT1, MMP17, MMP19, MMP25, MMRN2, MORF4L2, MPHOSPH6, MPO, MRPL24, MTMR3, MTRF1, MUC6, MYBL2, MYH8, MYOZ1, NBR1, NEK2, NFATC4, NFRKB, NKAPD1, NKG7, NPAT, OMG, P4HB, PARP11, PDE3A, PHF20L1, PI3, PIK3C2A, PLCL1, PNP, PODXL, POU3F3, PPP2CA, PPP2R5C, PRF1, PRMT2, PSD, PTEN, PTGDR, PTN, RAB25, RAD9A, RARA, RBL2, REM1, RETN, RNASE2, RNASE3, RNF216, RNF34, RPL37A, RPL38, RUVBL1, S1PR2, SCEL, SEC24A, SH2D1A, SIM1, SLC11A1, SLC17A4, SLC1A7, SMAD5, SNPH, SNRPD1, SOX15, SOX18, SPAG16, SPAG8, SSNA1, STAG3, STAT2, SULT2B1, SUPV3L1, TBC1D16, TBCC, TBX21, TEK, TMEM147, TMEM39A, TNFRSF13B, TNNT2, TNPO3, TPP1, TPP2, TRAF3, TREM1, TRPM6, TRRAP, TSC1, TSPAN13, TUBA1B, TXN, UBE2G1, UBE2L3, USO1, VPREB3, WRAP53, XPNPEP2, ZFC3H1, ZMYND11

Column: mmc4.xlsx-xCell_signatures_txt-Unnamed_17
Caption: Multimedia component 4
Genes (268): ABCC2, ACE, ADM2, AHSP, ALDH1A2, APOA1, APOA2, APOC1, APOC3, APOE, ARHGEF15, ATG2B, BAIAP3, BCKDK, BTNL8, CAMK2B, CCDC121, CCL13, CCL22, CCR4, CCR5, CD180, CD72, CD79A, CDC50B, CDK7, CEACAM4, CEACAM7, CENPF, CHGB, CHRNG, CIAPIN1, CKM, CLEC10A, CLTA, CMKLR1, CNGA3, CNR2, COL14A1, COL5A1, COL6A2, COL6A3, COPA, COPB1, COX8A, CRH, CRISPLD2, CRYBB3, CSNK1G2, CSNK1G3, CSTF1, CTNNA1, CX3CR1, CYBB, DAXX, DHX16, DIAPH1, DNAJB1, DNASE1, DNASE2B, DOK5, DPP6, DR1, DYNC1LI2, EBF2, EIF2B2, EIF3E, EIF3G, ELL, ELN, ERAL1, ERBB3, ERN1, ETF1, ETV3, FBXL8, FBXW4, FDX1, FGF7, FGFBP1, FGG, FMO2, FOLR2, FOXG1, FOXI1, FPR2, FRMPD4, FTL, GALNT8, GAP43, GH1, GJA4, GJB3, GNB3, GP5, GPI, GPR17, GPR18, GPR183, GRAP2, H2BC14, H4C6, HADHA, HBB, HDC, HERC3, HEXB, HIVEP3, HLA-DOA, HMGB2, HNRNPA1, HNRNPA2B1, HOXD11, HTR1B, ICOS, IDUA, IFNAR1, IFNG, IGLL1, IL3RA, IL5RA, IPO5, IRF6, ITGAX, ITGB4, ITIH4, JMJD6, KCNC3, KCNJ5, KHDRBS2, KIF22, KIF2A, KLF15, KLRG1, KRT5, LAD1, LAPTM4A, LAPTM4B, LGALS1, LSR, LTF, LY6D, MATN1, MBD4, MBTPS1, MGAT2, MGAT5, MGST3, MKRN2, MMP11, MMP28, MMRN2, MRTFA, MS4A2, MSR1, MUSK, MYBPC2, MYCT1, MYL1, MYO1F, NCKAP1, NCR1, NEK1, NFE2L2, NHEJ1, NMUR1, NPAT, NPHP4, NUCLEOLIN, NUMA1, PARN, PCNA, PCNT, PDE6D, PF4V1, PGLYRP1, PHF7, PKP1, PLS3, PNPLA2, PODNL1, POLR2E, POP5, PPIB, PPM1F, PPP2CA, PPP2R2A, PPWD1, PRB4, PRRC1, PSG11, PTGDR, PTGES, PTGIR, PTN, PURA, PWP1, QPCT, RAB3B, RALA, RASA2, RASL12, RETN, RHOD, RIPK4, RNASE3, RNF113A, ROBO4, RPL38, RPLP2, RPS6KC1, RRP8, S100A14, S100B, SACM1L, SAMSN1, SBF1, SCN5A, SCRG1, SDF2, SEC23IP, SLC16A1, SLC19A1, SLC29A1, SLC31A1, SLC5A2, SLITRK3, SMAD5, SMC6, SMCP, SNTB2, SOCS3, SON, SORCS3, SPATS2, SPEG, SPINT2, SPTAN1, STAR, SULT2B1, SVEP1, TACSTD2, TIE1, TKTL1, TMEM222, TNFRSF13B, TNXB, TPP1, TRAT1, TRIM27, TRIM28, TRPM6, TSPAN32, TSPYL1, TSSK1B, TTN, TUG1, UBE2G1, UPK3A, UTP6, VAPA, VPREB1, VPREB3, WDR18, XCL1, YIF1A, ZAP70, ZBTB32

Column: mmc4.xlsx-xCell_signatures_txt-Unnamed_18
Caption: Multimedia component 4
Genes (256): ADAT1, AFF2, AFTPH, AIMP1, AP1M2, APOA2, APOC1, APOC3, APOE, APOH, APPBP2, ARG1, ASAP2, ATF6B, C6orf120, CA14, CCL17, CCL4, CCR2, CD209, CD244, CD79A, CD79B, CD96, CDH18, CETN2, CHN1, CKM, CLDN5, CLEC10A, CLEC1A, CMKLR1, COL14A1, COL19A1, COL5A2, COL6A3, COL8A2, COPB1, COPS6, COX6A2, COX7C, CPA3, CPAP, CPB1, CRTAM, CRYBB1, CRYGC, CSE1L, CSF1, CSHL1, CSNK2A2, CTBP1, CTLA4, CTSK, CUEDC2, CUX2, CX3CR1, CXCR3, CXCR6, CYBB, CYC1, DAD1, DAXX, DCTD, DEPDC5, DHX8, DPP8, DR1, DSP, ECT2, EEF2, EIF3E, ELK4, EPHB2, EPX, ERAL1, ERF, ESR2, EWSR1, FABP6, FAM124B, FAM76A, FBXW11, FBXW4, FCRL2, FDPS, FDX1, FGFBP1, FIBP, FKTN, FLNC, FLT3, FPR3, FSHB, FTL, FXYD7, GABRQ, GAD2, GATA1, GEM, GGNBP2, GIMAP6, GJB4, GJB5, GNG3, GNLY, GOLGA3, GP1BA, GP5, GPR15, GPR25, GRB2, HCFC1, HCK, HES2, HEXA, HLA-DOA, HMBS, HNRNPA1, HNRNPH3, HPGDS, HRH4, HS3ST3B1, ICOS, IFT38, IGLL1, IL10, IL2RB, IL3RA, IL5, IL9, ILK, ITGA8, ITGA9, ITGB7, ITK, JUP, KANK3, KCNA5, KCNJ1, KCNK7, KCNN1, KDELR2, KLHL9, KLRD1, KLRG1, KRT5, KRT6A, KRT75, KSR1, LAIR1, LDHB, LGALS1, LPAR4, MANF, MAP3K9, MAPK12, MAPK14, MBNL1, MIOS, MNT, MPO, MS4A6A, MSL3, MST1R, MTMR3, MYBPC2, MYL11, MYL4, MYO9B, MYOZ1, NBR1, NCF4, NCK1, NDUFB1, NFATC4, NFE2L2, NGDN, NUDCD3, OMD, PARP2, PAX5, PCDH1, PFN2, PGF, PGLYRP1, PHF1, PI4KB, PKLR, PLCL1, PLXDC1, PNOC, PODNL1, POLA1, POLR2G, PPP2R5D, PRDM2, PRKG2, PSG11, PSMC5, PSMD10, PTK6, PTX3, QRSL1, RAB25, RAPGEF6, RBL2, RER1, RIOK3, RNASE2, RNH1, RPS6, S100B, S1PR2, SALL1, SDC2, SH2D3A, SIRPG, SIT1, SKI, SLC19A1, SLC1A2, SLC31A1, SLC45A2, SLC6A12, SNPH, SNUPN, SON, SP140, SSR4, SSTR3, STAB1, STAG3, STUB1, SUPT6H, SUPV3L1, TBX5, TIE1, TNFSF11, TNFSF18, TPO, TRADD, TRAT1, TRPM3, TRPM6, TSPAN32, TSPO2, TUT1, TXNL1, UBA5, VPREB3, ZBED2, ZBP1, ZCCHC8, ZNRF4, ZZZ3

Column: mmc4.xlsx-xCell_signatures_txt-Unnamed_19
Caption: Multimedia component 4
Genes (233): AGK, AGPAT4, AICDA, AKAP3, ANKRD55, AP1M2, APOC1, APOC3, APOE, ARG1, ARL8B, ASGR2, ATP6V1G1, ATP8B4, BAG3, BAHCC1, C19orf53, CCL18, CD164, CD209, CD79B, CEPT1, CHGB, CHRNA4, CIAPIN1, CLDN4, CLDN5, CNN2, CNTFR, COL13A1, COL6A1, COPS2, COX5B, COX7A1, CPA1, CPB1, CRTAM, CSF1R, CSN1S1, CSNK1A1, CTNNA1, CTRB2, CTSG, CX3CR1, CYBA, CYP11A1, CYP19A1, CYP27A1, DAXX, DDOST, DDX10, DES, DHX34, DIAPH1, DIPK2B, DLST, DNAJB1, DPAGT1, DR1, DUSP8, EIF2S2, EIF4G2, EIF5, EMCN, EMILIN1, ERG, F13A1, F2RL2, FAM124B, FBXL8, FCAR, FCRL2, FGF7, FGF9, FGFBP1, FGR, FLT4, FMO1, FN1, FNBP4, FTL, GABPA, GAP43, GDI2, GGA2, GIN1, GLE1, GNA15, GNG3, GOLGA4, GOT2, GP5, GPR15, GRM3, HADHB, HCRTR1, HDC, HERC3, HEXB, HK3, HLA-DOA, HMGB2, HNF1B, HPCA, HPGDS, HTR3A, HYAL2, ICOS, IGLL1, IK, IL10, IL17RC, IL18RAP, INPP5A, IPCEF1, IPO7, ITGA2B, ITGA9, ITGAL, KCNJ5, KCNMB1, KDR, KEAP1, KIF5A, KLRB1, KLRG1, KRT1, KRT6A, KRT6B, KRT6C, LAD1, LAMP1, LEPROTL1, LILRA5, LONP1, LRCH4, LY9, LYVE1, MAB21L2, MASP1, MBD4, MECR, MGAT2, MLANA, MMP17, MPHOSPH6, MPO, MRPS31, MS4A2, MYBPH, MYH1, MYH2, MYOD1, NAALADL1, NFE2L2, NGDN, NGLY1, NKG7, NMUR1, NPR1, NR2C1, NYX, OCRL, OLIG2, OSM, P2RX7, PDGFB, PDZK1IP1, PGK1, PGLYRP1, PHKG1, PI3, PLCB2, PLCG1, PLCL1, POLE2, POU4F2, PPP2CA, PRDM4, PRKN, PRTN3, PSKH1, PTP4A2, PTPN11, PURA, RAB25, RAG2, RALA, RARA, RBP1, REM1, RNGTT, RPL37A, RREB1, RRP1B, RUVBL2, SCRN1, SDAD1, SEC63, SELE, SERPINC1, SF3B5, SLC1A7, SLC6A12, SLC6A7, SNX2, SOCS3, SON, SOX15, SPAG8, STAC, STUB1, SUPV3L1, TBX21, TBX5, TCF3, TGM3, TMED1, TMEM39A, TMEM40, TNFRSF4, TRAF1, TRAT1, TREML2, TSPAN13, TTN, TULP4, WIPI1, WNT2, XCL1, ZBP1, ZBTB40, ZMYND11

Column: mmc4.xlsx-xCell_signatures_txt-Unnamed_20
Caption: Multimedia component 4
Genes (237): ABCF2, ABI1, ADAMTS8, AP1M2, APOC3, APOE, APOH, ARHGEF15, ATP8B4, AURKAIP1, BAAT, BAG2, C19orf53, CALCOCO2, CBX6, CCL22, CCL23, CD101, CD160, CD209, CD84, CEACAM1, CETP, CFH, CHRNG, CLDN3, COL5A3, COL6A2, COPA, COX6A2, COX7A1, COX7B, CPN1, CRHR2, CSF1, CSF3R, CSNK2A2, CXCL9, CXCR6, CYBB, CYP2A7, DAB2, DCTN1, DMWD, DNAJB1, DNAJB14, DR1, DRG2, DUSP8, DYNC1H1, E4F1, EBAG9, EIF4G2, ENO1, EPB42, EPO, ERH, ESD, FANCE, FBXL4, FBXW4, FCAR, FCER1G, FCN1, FCRL2, FGB, FGF12, FN3K, FOXP3, FST, FTL, GATA1, GCM1, GDF5, GDI2, GEM, GK2, GLO1, GLRA2, GNLY, GOLGA1, GP9, GPR18, GPR25, GRIA3, GRIK3, HACL2, HADHA, HADHB, HCCS, HES2, HEXA, HLA-DPB1, HMGN4, HOXD3, HPGDS, HRC, HRH2, HSD17B3, ICOS, IDUA, IFI6, IFNA2, IKZF4, IL10RA, IL3RA, IL5, IRF5, ITGA3, ITGA9, KCNJ14, KCNJ5, KEL, KIF3B, KIFC3, KLHL3, KLRB1, KRT1, KRT14, KRT6B, LAG3, LAMA5, LECT2, LILRA5, LRCH4, LY9, LYL1, MAPK12, MCF2, MCHR1, MCOLN1, MGST3, MMRN2, MOGAT2, MPL, MPZL2, MRPL12, MRPS2, MSL3, MTDH, MTIF2, MYBPC2, MYOG, NAA16, NCAPD3, NCK2, NDUFB1, NFE2L2, NPY5R, OBSCN, OGN, P2RX1, PABPC3, PARP11, PDE1B, PFDN5, PGLYRP1, PLCG1, POLR2A, POU3F1, POU6F1, PPL, PPP2CA, PRDM10, PRDM2, PRKCB, PSMD8, PSRC1, PTGIR, PTTG2, PWP1, RAG2, RELA, RETN, RFX2, RHD, RING1, RPL14, RPL8, S100A14, S100B, SACM1L, SCRG1, SDC2, SDCBP, SEMA6B, SERPINB5, SERPINC1, SERPINI2, SETD2, SFN, SGSM2, SIRPG, SLC24A1, SLC9A5, SMAP1, SNF8, SNTB2, SON, SOX18, SPCS1, SPN, STAP1, SULT2B1, SYN2, TBC1D16, TBC1D2, TBCC, TCEAL4, TCF21, TECPR2, TFAP2C, THAP3, TNFSF18, TOMM20, TOP1, TOR1A, TP73, TPP2, TRAF3IP3, TREM2, TSC1, TSLIG3A, TSPYL1, TUG1, UBE2Q1, UCP2, URB1, VCAN, VTI1B, VWF, YME1L1, ZAP70, ZNF154, ZNF263, ZNF264, ZNF471

Column: mmc4.xlsx-xCell_signatures_txt-Unnamed_21
Caption: Multimedia component 4
Genes (235): AKAP3, ANAPC13, AP3B1, APOE, APOH, ARHGAP15, ARHGEF1, ARSL, BCHE, BDH1, BHMT, CABIN1, CCL23, CD163, CD96, CDC14A, CHMP7, CHRM2, CLCNKB, CLEC1A, COL6A3, COPB1, COQ6, COX7B, CPSF4, CRIP1, CRMP1, CRYGA, CTBP1, CTBP2, CTNNBL1, CTRL, CXCL3, CYBB, CYC1, DCC, DCN, DCT, DDB1, DDX41, DEPDC5, DES, DIDO1, DNAJB1, DPT, DRG2, DYNC1H1, E4F1, ECT2, EHF, EIF4EBP2, EIF4G1, EPN2, EPRS1, ERG, ETV3, FBXO21, FBXW11, FCER1A, FCER1G, FCRL2, FDX1, FKBP2, FLOT2, FLT4, FMO1, FNTA, FOLR2, FOXC1, FZD9, GABBR1, GCNT2, GLB1, GNA13, GNG3, GOLGA4, GOT2, GPI, GPR3, GRIA3, GRM2, GRM6, GSTM5, H3C1, HACL2, HAS1, HCFC1, HDC, HES2, HEXA, HEXB, HLA-DOA, HNRNPM, HOXB2, HRC, HSP90B1, HSPA4, HSPA6, HYAL2, ICOS, IDE, IFNW1, IFT54, IL12B, IL5, ILF2, IMPDH2, INTS15, ITGA2B, ITGAL, ITGB3, ITK, KALRN, KANK3, KCNK13, KCNN3, KIF22, KLRD1, KLRG1, KRT14, KRT16, KRT75, LAIR1, LAPTM4A, LDHB, LIMK2, LONP1, LPAR4, LRP2BP, LRPPRC, LTA, LTC4S, MAP3K3, MARCO, MATN1, MED31, METAP2, MMP8, MPL, MPO, MRPS27, MSR1, MT2A, MYCT1, NCR1, NDUFB7, NFATC4, OLFML2A, OMG, P2RY14, PAX5, PAX8, PCDHGC3, PDZK1IP1, PEX19, PFN2, PIKFYVE, PKP1, PLCL1, PLXDC1, PODNL1, POU2F1, POU6F1, PREB, PRF1, PRKG2, PRSS8, PSD, PSMD2, PTGER1, PTPN7, PYHIN1, R3HDM1, RAB25, RAB8A, RAG2, RAPSN, RBM5, RFC2, RGS1, RNF41, ROBO4, ROM1, RPN1, RPS14, RRAS2, RRM1, RWDD3, RXRB, S100B, SAMSN1, SETD2, SFPQ, SGCA, SH2D1A, SLAMF8, SLC16A1, SLC19A1, SLC25A44, SLC4A5, SPIB, SSR1, STAR, SUPV3L1, TACSTD2, TBCC, TBX21, TCEAL4, TCTN3, TFAP2C, TFDP1, TIE1, TLR7, TMEM147, TMEM40, TOR1A, TPP2, TRAF3IP3, TRAT1, TRO, TXN2, UBA5, UBE2B, USP16, USP36, USP4, USP7, WFDC1, WWP2, XPOT, YAP1, ZKSCAN3, ZMYM1, ZNF264, ZNF701

Column: mmc4.xlsx-xCell_signatures_txt-Unnamed_22
Caption: Multimedia component 4
Genes (223): AAK1, ACTR1A, ADM2, ANKRD55, APH1B, APOH, ARPC1A, ARSL, ASGR1, ATP6AP2, ATP6V0D1, BCL2L11, CCL24, CD226, CD244, CD96, CEACAM1, CFB, CFI, CHRNA2, CIITA, CILP, CLDN5, COL5A3, COL8A2, CORIN, COX8A, CPAP, CRYBA4, CSF2RB, CTLA4, CTNNBL1, CX3CR1, CXCR3, CYBA, CYP19A1, CYP2A7, DAB1, DGKB, DHX34, DIO2, DLX4, DOC2B, DOLK, DSTN, DUSP11, DVL1, DYNC1LI2, ECT2, ELK1, ELK4, EMD, EPCAM, EPRS1, ESS2, EXOSC5, FCER1G, FCN1, FDX1, FEN1, FEZ2, FGFBP1, FGL2, FLT1, FNBP4, FOLR2, FOLR3, FOXC2, FOXD1, FOXP3, FRMPD4, FST, FTO, G0S2, GABRA1, GABRA4, GDF2, GGA2, GIPR, GJB1, GLUD1, GNLY, GPR17, GPR171, GRIA1, GRIK3, GUCY2D, GYG1, H3C1, HADHB, HAND2, HAS1, HAUS3, HCRTR1, HDLBP, HEXA, HEXB, HK3, HNRNPA0, HNRNPL, HTR3A, IK, IL17A, IL1A, IL21R, IL2RA, IL5, INSL3, INSM1, IPCEF1, IRF4, ITGA2B, ITGA9, JAK3, KCNJ5, KCNK10, KCNK7, KCNMB1, KCNN3, KRT1, KRT16, KRT17, KSR1, LAG3, LAMA5, LMTK2, LTK, LYL1, M6PR, MAPK12, MASP1, MBD4, MKRN2, MMADHC, MMP19, MOG, MPO, MRPL12, MRPS31, MS4A6A, MSL3, MYBPC1, MYBPH, MYOF, NACA, NCR1, NDFIP1, NDUFA8, NFKB1, NMUR1, NNAT, NOL9, NOTCH4, NPM1, NQO1, PCDH12, PEX12, PHF20L1, PHKG1, PLA2G4A, PPM1B, PPP2CA, PRKACG, PRKAG1, PRKG1, PRTN3, PTK6, PTPN4, PTPRC, RAB25, RAB5B, RAD9A, RAPGEF1, RAPGEF6, RASIP1, REM1, RFC5, RGS9, RNASE2, RNF34, ROS1, RPE65, RPL38, S100A14, S100A2, S100A6, SDS, SELPLG, SERPING1, SETD1B, SF3A3, SLC35A2, SMC5, SMC6, SNPH, SS18L2, SSTR3, STX8, SUB1, TACO1, TACR3, TACSTD2, TCL1A, TCOF1, TEK, TFCP2, TMEM184B, TMEM40, TNFRSF4, TOP2A, TRADD, TRAF1, TRAP1, TRO, TSHB, TSHR, TUB, TULP4, UBE2D1, XPOT, XRCC2, ZFC3H1, ZNF200

Column: mmc4.xlsx-xCell_signatures_txt-Unnamed_23
Caption: Multimedia component 4
Genes (218): AAAS, AAK1, ACD, ADAM12, ADNP, AGK, ALDH1A2, AMZ2, ANKRD55, AP1M2, ARHGEF1, ARHGEF5, ARSL, ASGR1, BAG2, BEST1, BHMT, C1R, CA5B, CCR6, CDK5RAP1, CFAP298, CIITA, CLDN6, COL13A1, CRYBB1, CSTF2T, CTSG, CXCR6, CYBB, CYP17A1, DACH1, DAD1, DCN, DGKG, DHX16, DIPK2B, DNTT, DPF2, DPT, DPYSL3, ECT2, EDNRB, ELN, ELP3, EML3, EPRS1, ERCC4, ERGIC3, ERN1, FANCE, FCER2, FDX1, FGR, FLNC, FLT1, FLT4, FNBP4, FOLR2, FPR2, FPR3, GABRB2, GAD2, GATA1, GGPS1, GJA4, GK, GLE1, GLT8D1, GOLGA1, GOLGA3, GOLGA4, GPR15, GRIA3, GRM2, H2AZ1, H4C6, HADHB, HCFC1, HDAC1, HDLBP, HELZ, HIC1, HK3, HMGCL, HOXD3, HS3ST2, IBSP, ICMT, IFNW1, IFT54, IGFBP2, IL10RA, IL18RAP, IL1B, IL24, IL5RA, INHBC, INPP5B, ITGAL, ITK, KARS1, KCNQ2, KCTD5, KDM6B, KDR, KIF2A, KRT1, KRT17, LAD1, LAIR1, LHX1, LILRB4, LPAR4, LSR, LTA, LY86, LY9, MAB21L2, MAP3K9, MCM4, MCM9, MDH1, MDN1, MED31, MEFV, MSR1, MST1R, MTIF2, MUSK, MYBPC2, MYH11, MYOM1, NAA16, NACA, NCKAP1L, NDUFS8, NPY2R, NTRK1, NUDCD3, NUP98, OBSCN, OLIG2, OSM, P4HB, PCGF3, PEX2, PFN2, PGLYRP1, PJA2, PLD2, PLXDC1, PNP, POP5, PRKG1, PRL, PRMT3, PRSS8, PTGDR, PTGIR, PTPRCAP, PYGM, PYHIN1, RAB25, RAB8A, RAD23B, RASA2, RBL2, RBM34, RRM2, S100A12, S100A14, SCNN1A, SCNN1D, SEC24A, SEMA6B, SERPINB10, SERPINC1, SFPQ, SGCA, SH2D1A, SIPA1L3, SLAMF1, SLC2A2, SLC6A7, SNPH, SOX15, SOX18, SP140, SPCS1, STAB1, STAG3, SYN3, TBC1D5, TBX5, TCOF1, TGOLN2, TIE1, TMEM39B, TNFRSF4, TNFSF11, TOMM7, TOP2B, TOX4, TRIM32, TTN, TUBG1, UAP1L1, VWF, WBP11, WDFY3, WNT1, XRCC2, YAP1, ZAP70, ZBP1, ZFPL1, ZNF471

Column: mmc4.xlsx-xCell_signatures_txt-Unnamed_24
Caption: Multimedia component 4
Genes (208): ABCA6, ABTB2, ADAM12, ADAM20, APPBP2, ARHGEF1, ASGR1, BAAT, C19orf53, C4BPA, CBY1, CCNB2, CD101, CD180, CD96, CDC50B, CDK10, CLDN5, CNR2, COPS6, CRABP2, CRTAM, CSHL1, CXCL9, CXCR3, CYP19A1, DAB1, DCTPP1, DDX24, DDX3X, DEFB1, DGKB, DHX8, DLEC1, DNM1, DPF3, DPYS, DUSP2, EEF1D, EIF4G2, ENO1, ERBB3, EVC, EXOSC5, FDX1, FGF7, FLT4, FN1, FNDC3A, FPR2, FPR3, FTL, FXYD7, GABPB1, GABRG2, GALNT3, GK2, GLO1, GMPR, GOLGA4, GPR171, GPR4, GRIK1, GTF3C1, GYG1, GYPA, HCRTR1, HDC, HELZ, HEXA, HIF1A, HINT1, HMGCL, HNRNPM, HPS1, HRC, HS3ST2, HTT, HYAL2, IBSP, ID1, IFNB1, IFT38, IGFBP3, IL17A, ILF2, ITGA2B, ITGA6, ITGAX, ITIH4, JAK3, KCNA5, KCNJ14, KCNN3, KCNQ3, KLHL9, KRT1, LAD1, LAMA3, LAMP1, LCN1, LCP2, LEPROTL1, LGALS1, LMOD1, LPAR3, LRRC36, LSM5, LYVE1, MAP3K3, MED13L, MICB, MIER2, MMP17, MMRN2, MPL, MT2A, MTRF1, MYBPC1, MYBPH, MYL4, MYO7A, NCR1, NFYA, NOL9, NPR1, NUBP1, NUDC, OSBP, P2RX7, PADI4, PDCD1, PDCD6IP, PDZK1IP1, PFN1, PI3, PIGF, PLXNB3, PNN, PODNL1, POU6F1, PRDM4, PRDX1, PRDX4, PRDX6, PREB, PRKG1, PRPH2, PRRG2, PTK6, PTTG2, RAE1, RAPGEF6, REC8, RGS1, RNH1, RNMT, ROBO4, RXRG, S100A14, S100PBP, SDF2, SDS, SERPINC1, SERPING1, SGCG, SIRPG, SLC12A1, SLC5A5, SLC6A12, SMARCA4, SON, SORCS3, SPI1, SPINT1, SPTAN1, SRPRB, STAP1, SULT2B1, TBC1D16, TBX21, TCF20, TCF21, TECPR2, TESK1, TGM3, TMEM11, TMEM50A, TNFRSF13B, TOMM20, TPSAB1, TRAF3IP3, TRIM25, TRIM27, TRMT112, TXNL4A, UBAP2, VSIG4, WASL, XCL1, ZBTB11, ZBTB40, ZNF154, ZNF16, ZNF426, ZNF609, ZNF750, ZNF76

Column: mmc4.xlsx-xCell_signatures_txt-Unnamed_25
Caption: Multimedia component 4
Genes (203): ACAP2, ACBD3, ACD, ADAMDEC1, ALG8, ANKRD55, ARHGEF15, ASCC1, ATF6, ATXN10, ATXN7, B3GALT5, BAAT, BAG3, BHMT, BUD31, C1R, C2, C5, CBY1, CD180, CD96, CELA2A, CERT1, CHMP7, CIITA, CLEC10A, CLEC5A, CNKSR1, COL5A3, CORO2A, COX6A2, CUBN, CUEDC2, CYBA, CYP21A2, DDX24, DEFA6, DGKG, DLG2, DNAJB14, DPF3, DPYSL3, DR1, DSP, EIF2B2, ELL, ELN, ELP3, EPN2, ERCC1, ERF, ESR2, F13A1, FAP, FASTKD2, FKBP15, FNBP4, FPR2, FST, FTL, GAD1, GATA6, GDF5, GDI2, GIPR, GJA4, GLG1, GMFB, GNAL, GNAT2, GNLY, GP1BA, GPI, GRM4, GTF3C1, GYG1, GYPB, GZMH, HAND2, HCK, HDAC1, HEXA, HEXB, HIF1A, HLCS, HMGB2, HNRNPH3, HOXD3, HPCA, HSPA4, HTR2B, ICOS, IDUA, IGFBP5, INPP5B, INSM1, INTS5, IPO5, ISLR, ITGA9, ITGAX, ITGB4, ITK, KCNJ5, KCNN3, KIFC3, KLC1, KRT6C, LAMA3, LAMB3, LILRB4, LIMS1, LTC4S, MAB21L2, MAPK13, MGAT5, MINPP1, MMP28, MNDA, MORC2, MPO, MTF1, MTG1, MTHFD2, MYBPC2, MYCT1, MYF6, MYO16, MYO1F, MYOF, NAA16, NDUFB3, NEK2, NME3, NOTCH4, NPM1, NSD2, NUDT9, P2RX1, P2RX7, P2RY10, P2RY14, PAX5, PCIF1, PLAGL2, PLCG1, POLR3E, PPP2CB, PRDM2, PRG2, PRL, PRMT3, PRP4K, PSD, PSMA2, PTGIR, PWP1, RBM39, RPL38, RPN1, RPS6KB1, RPS6KC1, RRH, RYK, S100A6, SERPINC1, SHANK1, SIGLEC8, SLC25A12, SLC6A11, SLN, SNAPC2, SNRPD1, SON, SPN, SRY, ST14, ST8SIA2, SUPT6H, SUPV3L1, TADA2A, TAL1, TBX4, TCF21, TCL1A, TFCP2L1, TGM3, TNXB, TPO, TSLIG3A, TSPAN32, TUT1, USP6, VCAN, VIM, VWF, WWP2, ZBTB39, ZKSCAN3, ZMYND11, ZNF444, ZNF446

Column: mmc4.xlsx-xCell_signatures_txt-Unnamed_26
Caption: Multimedia component 4
Genes (201): AFTPH, AKAP4, AKAP6, AKR7A2, ATXN7, BAAT, BHMT, C4BPA, C6, CCL1, CCR2, CCR9, CD96, CIITA, CLEC4E, CLPP, COL14A1, CPA2, CXCR3, CYFIP1, CYP11A1, DAZL, DCN, DCTPP1, DEF8, DEFB1, DLGAP5, DNAJB1, DYNC1I1, DYNLRB1, EDC4, EDN2, EDN3, EFNA2, EIF4E2, ETF1, ETV5, FAM107A, FBLN2, FBXL5, FBXO21, FCAR, FKTN, FPR3, GDF5, GFI1B, GIMAP4, GLB1, GLE1, GLI2, GMIP, GNAO1, GNB1, GNG5, GOLGA4, GPD1, GPN3, GPR171, GPR183, GPR52, GRM6, GRSF1, GUCA1A, GYPE, GZMA, GZMH, HES2, HIBCH, HIPK1, HK3, HLA-DRA, HNRNPA1, HNRNPU, HOXD3, HPS1, HSD17B3, HSP90AB1, HTR2A, HYAL2, IDUA, IFITM2, IGF1, IL24, ILF2, IREB2, ITGB6, KANK3, KCNK7, KCNN3, KDR, KLRG1, KRT1, KSR1, LAMA4, LAMB3, LMTK2, LPO, LY6D, LYL1, MARK3, MAST1, MC4R, MED17, MIF, MLLT3, MMP9, MMRN1, MPL, MS4A5, MUSK, MYBPH, MYH1, MYO1F, MYOZ2, NCAPH, NDUFS6, NFE2L2, NKG7, NMUR1, NOVA2, NTHL1, NUDCD3, NUP98, OAT, OBSCN, PAK2, PAX5, PDCD11, PIP4K2B, PNOC, POP5, POU6F1, PPP2R5D, PRDM11, PRDX1, PRRG2, PRX, PSMA4, PSMA6, PSMD10, PURA, PYHIN1, RAC1, RETREG3, RGS13, RIPOR1, RNF2, RPS21, RPS6KC1, RRS1, RXRB, S100A10, SEC24A, SERP1, SERPINB10, SERPING1, SETD1B, SGCD, SGSM2, SLC12A4, SLC25A32, SMAD2, SNED1, SNX1, SP140, SPINT2, SPTA1, ST8SIA2, STAG2, SUPV3L1, SUV39H1, TBX1, TBX5, THBD, TMEM59, TNFRSF12A, TNFRSF4, TNFSF18, TNNC2, TNPO1, TPP2, TPR, TPT1, TRAT1, TRPC4AP, TSGA10, UBASH3A, USP16, USP36, USP47, USP7, VAPA, VPREB1, VPREB3, VSIG4, XPO1, XPOT, YAF2, YME1L1, ZBED2, ZNF239

Column: mmc4.xlsx-xCell_signatures_txt-Unnamed_27
Caption: Multimedia component 4
Genes (195): ACSL3, AGFG1, AMOTL2, ARHGEF15, ATP2C1, ATXN2, BAG3, BHMT, C1R, C4BPB, C5, C8A, CCL13, CCL7, CCL8, CD101, CD180, CD200, CD93, CD96, CDT1, CEPT1, CFP, CHMP2A, CHMP7, CLCA2, CLEC5A, CNIH4, COPS7A, CPB1, CRTAM, CSRP3, CSTF2T, CXCR3, CYSLTR2, DAD1, DCHS1, DCT, DDX31, DEF8, DIO2, DIPK2B, DLG2, DPP6, DYNLT1, EIF3E, EIF4G2, ELF3, EYA3, FBN1, FCAR, FCER1G, FEZ2, FGF7, FGL2, FKBP15, FOXP3, GDF3, GDF5, GIN1, GNAS, GNG3, GNLY, GOLGA3, GOT2, GPD1, GPR15, GRB2, GZMA, GZMB, H2BC3, HACL2, HAS1, HAUS3, HBB, HEXA, HEXB, HLA-DRB1, HMGA2, HMGN4, HNRNPD, HSPA6, HSPB6, HTR1B, HTR2B, HUWE1, ICOS, IFNAR1, IL10, IL5, INHBC, ISLR, ITGAX, JAG2, KCNN1, KDM6B, KDR, KLF15, KRT6C, LAIR1, LAMC2, LCP2, LEPROTL1, LGALS1, LOXL1, LPAR3, MAGEB1, MAN2A2, MAP3K9, MAPK3, MELK, MFN1, MLLT1, MORF4L2, MPO, MRPS11, MTMR3, MTR, MYBPC1, MYF6, MYH2, MYO16, NCK2, NDUFB2, NFKB1, NKAPD1, NOL12, NR2C1, NUDCD3, NUP210, NUP50, OLIG2, OSM, P2RX7, PAX2, PAX5, PCNA, PGAM2, PIGF, PIK3R2, PLEKHM2, PLXNB3, PNN, POLR1G, POU2F2, PPP1CA, PRDM10, PRSS8, PSD, PTPN12, RAB3IL1, RAG2, RAPGEF6, RBBP7, RNF121, RPL38, RRAS2, S1PR4, SCARF1, SERPINB5, SERPING1, SF3B4, SFN, SGCG, SH3GL1, SOX15, SPTAN1, SSNA1, STATH, TAF10, TBCC, TCF21, TCF3, TCL1A, TCL1B, TEK, TMEM40, TNNI1, TPO, TRAF1, TREM1, TRH, TSBP1, UBN1, UBXN4, USO1, VENTX, WDFY3, XPC, ZC3H13, ZMYND11, ZNF155, ZNF221, ZNF239, ZNHIT3
